Paper: PMC8163519
Gene lists read by software from the paper's tables and supplementary files (Rummagene). Names were converted to human gene symbols, whatever the organism studied; row order is not kept.

Column: fcvm-08-631650.nxml--DMPs
Caption: for the next analysis (Figure 3). The details of 77 genes are shown in **Table 1**  The matched pairs of DEG and DMPSYMBOLADH4ASPHD1BNC1C1orf87C3orf22CFBCGNCHI3L1CRB2DMRTA1DUSP1EPHA1ESPNFAM84AFGF9FNDC1GPR143GPRIN3GSCITGA2BKCNK3KCNN3KLF2KLHL34KRT7KRT71KRT8LAD1MARCOMC2RMFAP4MYT1LNGFRPCDHB3PKD2L2ROR2RXFP1S100A8S100A9SCTRSGPP2SMPD3SRGNTNRC18TNXBTRIML1UNC13CVWA5B1WNK4ZDHHC1ZFR2
Genes (51): ADH4, ASPHD1, BNC1, C1orf87, C3orf22, CFB, CGN, CHI3L1, CRB2, DMRTA1, DUSP1, EPHA1, ESPN, FGF9, FNDC1, GPR143, GPRIN3, GSC, ITGA2B, KCNK3, KCNN3, KLF2, KLHL34, KRT7, KRT71, KRT8, LAD1, LRATD1, MARCO, MC2R, MFAP4, MYT1L, NGFR, PCDHB3, PKD2L2, ROR2, RXFP1, S100A8, S100A9, SCTR, SGPP2, SMPD3, SRGN, TNRC18, TNXB, TRIML1, UNC13C, VWA5B1, WNK4, ZDHHC1, ZFR2
